Paper: PMC12849754
Source: Rummagene, which extracts columns of genes from supplementary tables. Genes are given as human symbols even where the study used another organism, and not in the table's order.

Column: 12874_2025_2741_MOESM1_ESM.pdf-3-C5
Genes (6): C12orf57, C6, C7, C9, PLAC8, SUPT20H
